Paper: PMC13716777 (part 2 of 2)
Gene lists read by software from the paper's tables and supplementary files (Rummagene). Names were converted to human gene symbols, whatever the organism studied; row order is not kept.

Column: Table2.xlsx-Sheet1-gene_name
Genes (2032): ADAR, LYSMD1, MBNL3, SPG11, TMEM51, LRRK1, ERRFI1, C1GALT1C1, MLH3, GEMIN5, CBY1, CPEB4, MADD, RPS8, PIM1, MRPL23, UHRF1, ROGDI, SELENOW, HK2, TENT4B, UCHL5, TAF10, SYT1, EDEM3, CERS6, ARHGDIB, HTR7, S100A3, TRAPPC2B, DOCK5, TBC1D5, NICOL1, MRPL54, BRAF, MECP2, RTRAF, ERG28, ZFHX4, SPEN, MED1, SLCO3A1, BTBD7, KLHL11, SRRM2, SNX21, NFIX, NFU1, DNTTIP1, SH2B1, NOL7, AAK1, CEP250, KIF1B, STC1, ZNF428, CST3, ARAP3, RPS23, SOS2, MECOM, HACL2, NDUFAF2, PTPN21, ATG2A, RPS13, CLTA, TUBB6, NPIPB5, EGFR, YBX3, UBE4A, TASOR2, S100A11, DNAJC13, MFAP3, HLA-F, CRABP2, PRR14L, RPL4, TSG101, ZBTB7A, MAD2L2, FRYL, MRPL21, NOL3, TMEM131, CUTA, FUT3, DOT1L, BLTP2, ARFGEF2, PDZD8, HYAL2, ALDOA, TRAIP, GLIPR1, TAF4, ZKSCAN8, SERPINF1, RPS19, NDRG1, ATXN7L1, PCNA, BLTP1, SMIM26, RHBDF2, IFITM3, ABHD2, BAZ1B, NSD2, NEMP1, UBR5, TRERF1, SLC20A1, TNRC6A, EIPR1, RPS19BP1, DICER1, ARPC4, BANF1, ZNF607, PDE3B, GAPDH, RWDD1, ZNF524, RPS12, SMC1A, NEDD9, FAM78A, B3GALT4, PTPRU, SNRPD1, STARD4, ZFYVE26, PLAGL2, DOCK9, GTF2I, PIP5K1C, BSCL2, PHYHD1, QPCTL, CIMAP1D, SDC4, FST, MRPL47, P4HA1, PRRC2C, CPD, HLCS, MPHOSPH9, B3GALT1, MPDU1, SENP5, PIEZO1, MRPL51, EMP3, KATNAL1, SETD7, GABPB2, ARL17B, TMEM80, FPGS, ZNF611, CIAO2A, ANKFY1, TOP1, ATP2A2, HSPA4L, DNAJB9, ENO1, PRCP, ATF3, CAD, MYO1D, ACAT2, SWI5, RREB1, SZT2, RHOC, CELSR1, SUMO1, ZBTB32, S100A16, H2AJ, IER2, NUDT22, QNG1, JOSD2, HECTD1, SH3RF3, KCMF1, CSRP1, ACTR10, HIPK2, COPRS, RGS2, PARP4, AFDN, CHAMP1, OTUB1, ZNF814, RPL37A, SETD5, ZNF234, FBL, MYO5A, EIF2AK2, PHC3, MKI67, IGFBP3, EDRF1, SAP30, CD81, MINAR1, MXI1, C8orf58, SS18L1, PARP14, CPLANE1, ARL6IP1, MED13L, MAP1LC3C, MLLT6, NIPA1, IRF3, MDK, NFIC, TGFBR2, EMC9, TMEM258, ZNF772, MCRIP2, RAB5C, SSR4, MRPL55, RMND1, PLEKHA7, ATP13A3, TSPO, GLIPR2, FAM91A1, KAT6A, COPS9, BNIP1, UBA52, ADARB1, FOS, CADM1, CERCAM, SNTB2, THOC3, SOX12, NDUFA1, MAPK3, VDAC2, USP24, CLASP2, KCTD1, CNOT1, SORL1, IPO7, CHCHD1, NOL4L, TMEM14B, FOXS1, RBFOX2, RPL9, NPTN, ATP6V0B, SMAD5, SGCE, ZNF175, TMEM107, TWNK, CELSR3, YEATS4, PAXX, PTTG1IP, ZNF81, SRGAP2, SH2D2A, ZNF445, NCBP2AS2, CABIN1, SLC26A2, CBFA2T2, PEAK1, UTP20, SRSF6, RIMOC1, HECTD4, TRAPPC2L, BBS10, ACADS, ZNF608, SH3BP4, CKAP5, SETD1A, KAT6B, KMT2C, MARF1, RAPGEF1, UBP1, MYO9A, ASAP2, CKS1B, SEC61B, PARK7, PAQR8, LDAF1, KRT16, NDUFB9, KANK1, RIOK3, DLX4, ZNF623, SAT1, MICAL2, SEC13, STARD10, CLCN3, MORC2, C2orf42, RAB9A, HSD17B11, SUCLG1, N4BP2L1, MED10, RALGPS1, GIGYF2, EBNA1BP2, CARF, POLD2, LAMTOR2, ANK2, TJP3, GRK3, PRMT1, SRCAP, TMEM208, MAFF, MND1, LNPEP, LMAN2, SMS, DNASE1, NEURL1B, LIMD1, TARBP2, HEATR5B, PGM1, EBPL, NSD1, AMOTL2, PLA2G4B, ANKRD1, PCNX1, NBPF12, CARHSP1, ZFAND2A, ZNF32, MIDEAS, TMEM45A, SH3BGRL3, BAZ2A, TBL1X, ATP5F1E, IFIT1, TALDO1, SYT12, TACSTD2, TPT1, SERPINH1, ANAPC10, GPX4, RAB3D, CREB3L3, LRRC14, UBR4, AMIGO2, EFR3A, ZC4H2, RPS14, RPL23, SMG1, KLF4, MLF2, NUAK2, BDP1, FEZ2, ATG101, PRR12, ZNF431, FAM217B, PSMB5, RPS15A, MED14, SH3BGRL, CCDC59, ZNF689, MED31, DNAJC1, SELL, MNAT1, NXT1, NOMO3, PSMB1, TIMP1, NIN, TPCN1, PDIA3, IFI27L2, PPP1R15A, KRT8, ZNF736, SLC50A1, PRKCA, DNAJC8, HSCB, MAP3K5, RPS11, ARHGEF2, SYNE3, RPL36, MGST1, NDUFB11, ARPC3, PTPRG, ACP2, TRIM66, PIK3IP1, DHX38, ATP11C, S100A6, DGCR6L, EIF3M, PSMD13, ZBTB34, COL10A1, PERP, ZNF512, ADCY7, ITPKB, LDHA, UQCRB, ABHD14A, ONECUT2, KLHL29, GABARAPL2, IDH2, BRI3, LMLN, CPVL, SLC35D1, CTNND1, FEM1A, SIVA1, SNU13, RRP1B, AP1M2, METTL3, ARID1B, ZFAND2B, ZNF283, MRTFB, QTRT1, DPP7, RPL27, NEBL, GTF2A2, MRPS21, GPATCH8, ZNF708, SREK1, DPM1, MT-ND4, BTAF1, HELZ2, RFX5, PFDN2, TNS3, HS3ST3B1, NDUFS6, COPS2, GON4L, RPL29, CARMIL2, SCAND1, NCOA3, ESM1, PLD1, MBD6, SNED1, NIPAL2, ATRN, SPSB1, TRAM2, ENO2, POLR2H, RPS26, EFCAB14, PTPN11, DIP2A, PRELID1, NDUFB7, ARLN, ZNF440, CAPG, CSRP2, SPECC1, SDHD, APBB2, CPT1A, SCCPDH, PLEKHM1, ZBTB40, ROMO1, SPTBN1, VAPA, CDC42BPB, SPAG4, DNAJC15, RPL30, KCNN4, GCN1, DRAP1, CMC2, PRAG1, SEC61G, OCIAD2, TCEAL3, DMXL2, TOMM22, WIPF2, CCDC9B, NFAT5, KDELR3, PPFIA1, PRSS23, BCL9L, R3HCC1, WFDC3, GBF1, PGGHG, AFF4, ZNF8, EVC, HEXIM1, CAPNS1, DNASE2, TMEM219, DDX17, PSMD4, MICOS13, SLC2A1, NAA20, TBC1D2B, NRDE2, IRAK3, TRAK2, MAGED2, KMT2D, GPRC5A, NAB2, BTRC, USP40, PTGES2, TXNDC17, PPP1R26, SDHAF2, ATP6V0E1, ZNF324B, EIF3A, CLOCK, UPP1, NREP, MCCC2, TPD52, IGFBP7, PXDC1, HLA-C, ATXN1L, TCEA3, AKR1A1, PTMS, ZBED8, FKBP5, FTL, UBE4B, TBC1D14, GBE1, MACF1, MTNAP1, CSF1, ADCY3, BAG3, AP1S1, PRDX5, QTRT2, ATP5F1C, ZBTB4, CMTM1, ARF5, LTBP1, AMMECR1L, IKBIP, GNA15, PA2G4, TSHZ1, YTHDC2, CCDC190, SURF4, DENND4C, PDPK1, TBC1D8, MRPL57, POM121C, COX7C, SSH1, ADM, SVIP, ACVR2B, COG5, PLOD2, ASH1L, THBD, ATR, CRACDL, ANKRD33B, PDGFRB, HILPDA, DROSHA, CLPP, EARS2, LMO3, OGFRL1, ECM1, SATB1, CD151, HERC1, PFDN4, PNRC1, ASXL1, PCDHGC3, ZNF561, H1-0, SELENOF, FAN1, ITM2B, ZNF592, JPT1, RNF111, SMYD2, IQSEC2, BIRC6, PSMB6, GCC2, ZNF503, NYNRIN, CSTB, SLC52A3, CLASP1, NEO1, TMEM222, TIAM1, UBN2, DHRSX, SPINT2, COX6A1, ANXA4, RNF181, PLAU, ANXA5, PGPEP1, PLPP5, CLEC2D, ITSN1, PDZD2, UBE3C, MRNIP, GLI3, ADPRS, MTLN, B4GAT1, ECI1, EP400, PRMT2IP, NSMCE2, H4C15, MAST3, GOLGA4, MYDGF, NUTM2A, PRKACB, FBXL15, MIOS, TNFSF10, MTR, DCAF1, GNPDA2, SNRPA1, ZNF217, GOLGA1, ATXN7L3, IDI1, FYCO1, COX7A2, HDAC4, KATNIP, ARHGAP32, ISG15, LVRN, PSMB3, RNF224, NOC3L, ZFYVE9, PPIB, PTMA, ZNF562, DUSP6, KMT2B, LAMTOR4, SETD1B, STX5, R3HDM4, RPS6, LMTK2, PAIP1, PMM1, CORO1B, HSPG2, SMYD3, S100A13, SEL1L3, SAT2, DERL2, ZSCAN29, KMT2A, PKD2, ZNF786, HLA-A, PPP1R14B, RORA, LSM4, JKAMP, STRIP2, ZNF395, ESD, SLC25A20, ZMYM2, COX5B, MIDN, CDC45, BRD4, GADD45GIP1, LYRM7, NBPF1, RPL35A, POLR3E, CERS5, OST4, GNG5, NBDY, MRPL43, GLUL, HNRNPC, SYT11, SYNJ1, EXOC8, TMEM14C, SARAF, FXYD5, PDK1, TMEM134, SERPINB6, TUG1, GPN3, XPNPEP3, TFRC, AMOTL1, CA2, DCHS1, SPARC, LATS1, ZNF318, PCDH9, PFDN5, NDUFAB1, FLNB, PEPD, RNF213, PAXBP1, IGFBP6, JADE1, SH2B3, LSM7, CEMIP2, DCLRE1A, SRSF3, TIE1, SH3GLB2, BCAS2, TOB2, ADAMTS12, AKAP9, RPL18, ITPR3, ANAPC11, NOXA1, EFCAB6, FABP5, ZKSCAN1, XRRA1, TAF8, UBE2C, ANKRD50, LDB1, NUFIP2, PTGS2, SLC37A2, PCNT, ANAPC1, DEGS1, C8orf82, STARD9, CPS1, RAVER1, MAGOH, TMEM11, FOSB, NUDT2, HELZ, SLX4IP, CIC, FCGRT, NF1, RPL18A, ALYREF, IDNK, PHYH, EYA1, MRPL28, PXDN, RNF126, TMEM256, BPNT1, UBXN7, ELOB, MAF, MRPS12, CFL2, PI4KA, SLIRP, HUWE1, NANS, FBXO30, SDC1, DHRS7B, SECISBP2L, H1-10, DCTPP1, DYNC2LI1, ZNF407, TAOK2, CELF1, NCOA2, JADE2, TCF12, ZNF436, BLVRA, POLR1B, AVL9, BAG1, PHKG2, TMEM192, AZIN2, TMEM54, MRPL11, NCOA6, ZNF512B, NDUFS8, ILF2, PKIB, VAMP8, UBASH3B, TNKS, GAPVD1, BEX3, FILIP1L, PSAT1, MAST4, UQCRC1, SLCO1B3, EIF4G3, MYCBP2, GALNT15, SUMO2, ENDOG, BBX, ANKRD37, BNIP3L, RPS27A, DCXR, PKD1, CLDN4, MVD, EFNA1, NUP214, PIGM, RPS20, ZFHX3, ABHD12, BLTP3A, PPA2, STXBP5, UROD, BTBD9, COPE, POMK, SYNPO, UQCRQ, MAPKBP1, TNKS2, INSIG1, HOXA13, LTB4R2, IGSF1, GOLGA3, TAGLN2, PRSS3, RFNG, H3-3B, PLEC, IREB2, AGO3, PFKFB4, MYO18A, SOCS7, SLC35A4, ROCK1, TRIM25, UQCRFS1, CD99, FTSJ1, PPP1R9A, ABTB1, LY96, SPAG16, FKBP1A, CREBBP, ARID5A, NFYA, RSRP1, ZKSCAN2, ZMIZ1, CD46, ACIN1, ANKRD17, RGP1, KRT18, PTP4A3, KANSL3, PIKFYVE, RPS15, SNRPB2, RAMP1, BTG3, RTL8C, RPL10, ITGA2, MYL6, MAP3K10, DDAH2, RPL5, RASA1, TRIP12, LONP2, RPN1, RPS29, KCTD11, HSPA5, IRGQ, MPV17, SYNJ2, PDCD11, YIF1B, PGRMC1, DOCK10, NAT14, BPTF, ITGAV, CBX4, SLC6A8, CYB5R5, SNRPF, GUCY1A1, JMY, ZNF124, CD63, MED12, CHD8, RPS4X, DNMBP, NENF, TRRAP, MAP3K8, BAHCC1, LAPTM4A, PPP1R2, IKBKG, TTI1, NMRK1, DOCK3, TBC1D3G, HEXD, CCL28, KBTBD6, DCTN3, UCKL1, SLCO4A1, CFL1, FAM32A, ATP8B2, SMARCC2, MKX, RTF2, PROSER3, CASKIN2, EMP1, PBRM1, MCC, URB1, TNFRSF12A, CCNC, DPM3, IRS1, MIEN1, CDK4, PRR13, APC2, SNX27, NNAT, MRPL14, HIC1, RAC3, ATP5MJ, SLC25A11, WDFY3, RALGAPB, RHOD, HIVEP2, INCENP, ZFAND4, WHRN, MFGE8, PHB2, REXO1, PHPT1, MYLK, LYRM4, MRPS7, PANK3, RPL37, MAD2L1, PIGQ, OTUD4, PLS3, DYNC2I2, CBL, ERGIC3, CLIC3, LRRC58, LSM3, ANXA2, EEF1B2, TMED3, CD59, GTF2H2C, SEL1L, CCNB1IP1, PPIE, NIBAN1, HSF2, HEBP1, PDK4, CHD7, FAM120C, NAA38, DOCK1, UBC, MYL12B, RPS9, CAMTA2, ABCC3, NUDT16L1, HERC4, TMEM140, TRANK1, SMDT1, SPAG7, ZCRB1, POP1, AURKB, POMP, RNASET2, PURB, MMP13, PDIA5, ATP6V1E1, CORO7, PFN1, ZNF2, SPHK1, FKBP2, GJA3, RPL13A, LCOR, QSER1, TULP4, ZNF248, ZNF609, USP49, PHLDA1, PDPR, RAB32, ZZEF1, TNRC6B, MAT2A, ANKS1A, POLR1A, THOC7, TMOD2, WNT5A, POLE2, CEP290, PMAIP1, H6PD, GCAT, RPS3, PRRC2A, ARL16, AUP1, FOXK1, ATXN3, RASSF7, ALDOC, RPS28, NDUFS3, CDC6, ZBTB5, CDC26, NRBP1, ZNF24, RBX1, SLC25A26, FBXW5, RBM12, TMSB4X, KLRC3, HCFC1, IGF2R, C3orf38, NRP1, TST, UBR1, CNIH4, WDR18, CCDC85B, SATB2, SASH1, B3GNT5, PHF12, C1orf53, BLVRB, IKZF4, MCM3AP, MAPT, RBM12B, SPIN3, RFX1, CEP104, FAHD2A, EFHD2, SLC7A5, EIF3K, MBIP, VPS37D, TMEM9, ADA, STAP2, ANXA3, DYRK4, COX7A2L, LARP1, SMAD3, ZNF532, PLK3, SAFB, VASH1, TIMM17A, PSMB8, WWC3, CYB561D2, CLEC2B, PHF1, ARPC5L, ANKRD36C, UBR3, GCC1, SUB1, PDGFB, UBE2V2, HBEGF, C18orf54, ACSL5, OGDH, ETHE1, PNP, GINS2, ATP5PB, IL32, CPLANE2, RPS25, RPL31, NDUFB6, MTCL2, STIL, CNN3, PPIA, ZFP30, RBMS2, BRPF3, FBXO46, RAB20, GPD1L, SRXN1, SRSF5, DTNA, ARPC1A, DBI, KLF13, MPC2, MTOR, NAV1, MPST, CCDC142, PTRH2, PLXNA1, TP53I13, AP5M1, SNRPD2, ATF7IP, DDIT3, PDE2A, BICRA, LARP1B, CA11, IRF7, REST, CNOT6, ASPM, YIPF2, KIAA1671, GDF5, CIB1, CACYBP, DIP2C, QRFP, MTFR1, ZNF142, CDK2AP1, CIT, RAB34, HMGCS1, CLTB, MICA, NUP205, SELENOS, TUFM, GSTP1, PLCB4, THSD4, VIM, SCD, RBM25, CCDC88A, MAGED4B, TOMM40, THRA, ZBTB38, DENND11, APOL6, CNOT4, ACP1, CENPW, B2M, PUM1, NR2C2, DAPK3, NEK9, PTPN14, AARS1, MAN2A1, MMP11, RPL22L1, CDK13, PRRC2B, TMEM223, TANC1, NDUFS5, SCRN2, SYNE2, MRPS6, LGALS1, HSPB1, FLRT2, CENPE, LGALS3, TRMT1L, STK4, PUM2, ZHX3, FZD5, ATG2B, SCG2, TP53INP1, RALA, DUT, SF3B5, CENPX, XKR9, ENTPD7, ATP11A, XPO4, HMG20B, TEX2, PPP1R9B, SNAPC1, RNASEL, CATSPER1, AGPAT2, CALM2, EXOC7, NOG, DGKH, G0S2, NELFE, PMS2, TEP1, KLHL12, PPA1, FBRSL1, MKLN1, AURKAIP1, C6orf89, PSMD8, SFN, GSN, TUT4, LGMN, CDYL2, GNG11, ABR, CAMK1D, FEN1, S100A10, NFIA, RNF5, HSD3B7, PSMB7, TMX2, RPL8, REEP3, STMN1, HES1, SREBF1, NDUFAF3, DHCR7, VEGFB, RNF167, ATP6V1G1, PFKL, PRKDC, PYGL, YAP1, NDUFA12, MTHFD2, FLG, BICRAL, SPC25, AGO1, POLR2K, TIMM8B, SLC35E3, C1QBP, CNTN5, MTSS2, DIPK2A, DAGLA, EYA4, SMIM30, MICAL3, JRK, NCOR1, RDH11, BCORL1, AP1G1, CBLB, ZNF235, LRMDA, ZFC3H1, CENPV, ARHGEF5, KDM3B, PTS, RPS16, NXPE3, CRYBG1, DMBT1, FRG1, PPRC1, ARF4, NHS, GSE1, PFKFB3, ELK4, TMED9, MYO10, ALKBH3, INO80, NPC2, FAU, TOR1A, TLCD3A, TRMT112, GADD45A, MRPL58, MSANTD3, BLOC1S2, BTG1, RPS7, BCKDK, PDCD5, MAGOHB, MLST8, H1-4, FANCG, DDX39A, INTS2, PHF5A, TLN1, MACROD1, RPL7A, MAGI1, H3C10, PIK3R1, EPS8L1, ARHGAP23, ZNF460, TCEAL9, BNIP3, OAZ1, RPLP2, SNRPG, XRN1, POU2AF3, HSPA8, TAOK1, KCNAB2, ACACB, LRP5, LIX1L, CLSPN, MLXIP, GUK1, RHNO1, DUSP16, SIX4, TMEM106C, GTF3C5, BICD1, CLDN7, TMEM171, HGSNAT, DBT, RPLP1, GPX1, FDFT1, BOLA3, NPIPA7, CHMP5, RPTOR, PXMP4, EYS, NFATC3, IBTK, CAVIN3, FAM222B, BTNL9, CRYL1, RAN, BDH2, SLC9A1, ZNF621, ZCCHC14, CLIC1, TIPARP, POLR3A, ATP5MK, TASOR, COX4I1, ACAP3, DCAF7, DAP, DST, ARID1A, RAD50, DNTTIP2, KIF20B, MPI, GGH, DEGS2, ARRDC3, ERC1, RPS5, MAVS, HCFC1R1, ABHD17A, ARF1, ATOSB, TRIM2, ITSN2, LMBRD2, SRP14, P3H1, TXN, MGST3, CDC42EP1, RAB11B, TBC1D9, LRP8, CHCHD2, RPL36AL, RPL13, USP34, UBE2S, CDC42BPA, ARL6IP5, NBEAL1, APH1A, MSMO1, ATM, VDAC3, RUNX2, HEPH, TMEM205, ABI2, SEMA4B, SEC24C, RPL11, SNRNP27, THEMIS2, ZNF70, BID, MMAB, FKBP10, ZC3H4, SELENOM, RPL24, VCPIP1, KDM2A, CENPU, MANF, ENY2, TMEM160, DSEL, JUND, IFI44, HSPA6, MRPL1, KLHL28, TMSB10, GIT2, EDNRA, PHF8, SLC35B4, HS6ST1, LAMTOR5, CDK12, CTDSP2, IER3, HSD17B1, USF1, QPCT, CCN1, POLQ, ARSL, FBXW9, RPAP1, EBP, PDLIM4, ZNF618, ENGASE, RPL15, TOR3A, UBE2E1, MTF1, SBF2, AFF1, ZNF566, SHROOM2, NMT1, ZNF507, HES4, MYB, RPL26L1, NECTIN4, EYA3, CDK10, MED13, ASXL2, WRAP53, DNPH1, SDC2, CALY, CDK5R1, PPWD1, SLC7A1, KIF18B, IFIT3, SBNO1, ZMYND8, PHLDA2, ZBED3, SLF2, TNS2, METRNL, TPI1, GTF2H2, MRPL16, POM121, TGIF1, RPS2, DNAJB5, TMBIM1, NUTF2, VSTM2L, AREL1, MRPS34, BOD1L1, TMEM147, SNRNP70, UGGT1, ETV1, CCDC6, SLC12A6, DDI2, PPP1R12B, CCNT1, NOP10, CELSR2, RPL21, COXFA4L3, USP9X, CBX6, APC, PKIG, COX6B1, MGA, SF3B6, NAV2, ENC1, KPNA6, PPOX, SVIL, GNAO1, UBXN6, GSTO2, DDX28, TFPI2, RPL38, ACSS1, PIAS3, SRGAP1, SIPA1L3, SIPA1L1, FAM162A, PIP4K2B, SLC25A42, ZMYM4, SERPINF2, NKTR, FSTL3, PGP, CKLF, PHLPP2, RPL7, CLMP, MITD1, NDUFAF8, TTPAL, TXN2, SQOR, AKAP11, RPL34, RELB, PPM1D, UBN1, LARS2, FAM174C, SLMAP, OSBPL3, EIF3CL, SLC2A3, TRIM44, DNAH1, TANC2, MDN1, ADAMTS1, DCBLD2, KLF6, VCAN, ISOC2, EPG5, C2CD3, PMP22, PPP3CC, ITGAE, BIRC7, ARHGAP35, IFT25, TEAD1, SMAD7, MLLT1, RPRD2, AKNA, FHL3, HIP1, SFT2D1, YLPM1, ISG20, VPS29, INSIG2, CBX5, MRPS2, SEC11A, MAP1B, EML6, PLAAT3, STAG1, SLIT2, TP53I3, ARHGEF11, CCN2, AP2S1, TTF2, DYNC1H1, TAF2, IFIT2, AHNAK, SELENOH, PIN1, HERC2, SETD2, COL27A1, TBC1D16, UBAP2L, CRYBG3, DAD1, TNRC18, TECPR2, DYNC2H1, SAMD5, RBM3, EMG1, VSIG10L, UBR2, PLAUR, TJP1, PRPF8, RPL27A, VKORC1, CCDC88C, PDE4A, OSTC, RAP1GAP2, ITGA1, SKI, PRKAR2A, SESN3, FUNDC2, FHOD3, WNT5B, CPT1C, EPS8L2, AHNAK2, CNBP, UNC119, KANSL1, USP32, AKAP13, UQCRH, GPR37, PSMG3, SLC24A1, SNRPB, CXCL8, ANG, MORF4L1, RFC2, FDPS, UBE2T, CREG1, RPS3A, NDUFA6, ARFGEF1, MRM3, CDKN1A, COPZ1, KDM5C, SNRNP200, RPS18, MFHAS1, ZNF780A, CASP2, PPP4C, TIMM17B, GSDMD, ACAP2, PES1, CAT, ST3GAL4, TGFB1, PROB1, CD9, GPHRA, IFT22, ARHGAP31, MPRIP, FOSL1, ANKRD11, MCTP2, SON, SERPINB1, DIDO1, DHX57, OASL, CLEC16A, RHBDD2, PGK1, HSD17B10, MRPL41, MAP4K4, OBP2A, INPP5F, NOVA1, GAS2L1, COX5A, ANKRD52, SMC4, NTMT1, REX1BD, EGLN3, DNAH11, SART3, PCLO, ATN1, ZFP64, EFNB2, NUP54, NOTCH2, UQCC2, CEP126, DLG5, SAMD4B, RPL35, PCDHAC1, MAFB, CREB3, ENPP2, PXK, MFAP4, RFX3, GFPT2, ATP6V1D, PTPN3, TCIRG1, TRIP11, PLA2G15, SMPDL3B, MRPL17, RPS24, ZFYVE28, SELENOI, ZNHIT1, ZNF646, MZT2A, MECR, PSAP, AKAP1, NOSIP, ADAMTS17, FBXL18, PIH1D1, ARHGEF12, RPLP0, CHM, CDKN3, ATP1B3, RBM28, PSG4, DYNC1LI2, CDH4, DYNLT1, THNSL1, IFI27L1, PPIH, TRIM56, WNK1, ZNF770, COPS4, NCOA5, C19orf53, SNRPC, GLRX, TCOF1, POLR2A, TTN, ZDHHC1, PTPN13, JUN, BUD23, KHNYN, RASSF4, SLC38A1, TPST2, SLC7A11, MT-ND4L, SSR2, SEC16A, GINM1, DYNLRB1, SNRPE, KDM6B, HPRT1, TAGLN, PCBP2, UBALD2, UHMK1, NEU1, DUSP19, METTL9, EDF1, LRRC42, ANKRD26, AJM1, EHHADH, HEATR1, DERA, MEGF8, RPL12, HLA-E, RANBP2, RERE, METTL26, REV3L, NEK4, MLF1, HACD1, TRIO, CHD6, SP1, TLR6, DVL3, RPL32, AAGAB, WDR5B, NUMA1, TP53BP1, STEAP2, PEX5, RPSA, TEX12, SLX4, CYBA, FKBP8, PDLIM7, AGO2, BAZ2B, APLN, TMEM158, EEF2K, UBAC1, PPARA, ZNF236, ENPP3, UTRN, MARCKS, BDH1, MRPL20, THAP6, CYB5R1, TIMM23, BHLHE40, VPS13D, NDUFB5, ARNT2, GNB2, CCL3L1, PDP2, TCEAL1, AHDC1, BRD3, RPL19, TUBA1A, TNXB, WDCP, SELENOK, OGT, ATRAID, C12orf57, HMGB2, TMEM63A, LPP, VRK1, CSRNP1, MORF4L2, KDM3A, TNPO1, RALGAPA2, ADI1
